Paper: PMC6072801
Gene lists read by software from the paper's tables and supplementary files (Rummagene). Names were converted to human gene symbols, whatever the organism studied; row order is not kept.

Column: mmc1.docx-4-Gene
Caption: Supplementary material
Genes (5): ADAMTSL1 ANO2 GFUS ID4 PEX16
